Source: Rummagene, which extracts columns of genes from supplementary tables. Genes are given as human symbols even where the study used another organism, and not in the table's order.

Genes (7): CYP2B6 CYP3A4 CYP2C19 CYP2C9 CYP2A6 CYP2D6 CYP2E1
Column: jcm-11-00558.nxml--Cytochrome
Caption: Several interactions with anesthetics are possible (**Table 3**)  Interaction between cytochromes and anesthetic agents while being modulated by cannabinoidsCYP2B6CYP2C9CYP2E1CYP3A4CYP2A6CYP2C19CYP1A1/2CYP2D6

Paper: PMC8836924
